Paper: PMC11232132
Source: Rummagene, which extracts columns of genes from supplementary tables. Genes are given as human symbols even where the study used another organism, and not in the table's order.

Column: 12967_2024_5443_MOESM3_ESM.docx-0-Primer_name
Genes (6): FOXM1, CDCA5, PRKACB, GAPDH, AURKA, CREB5
